Paper: PMC9012146
Source: Rummagene, which extracts columns of genes from supplementary tables. Genes are given as human symbols even where the study used another organism, and not in the table's order.

Column: v1.xml-Table_1-Gene_Name
Genes (15): ADM, ANGPTL4, CNTF, CXCL12, DDX10, FGF5, FILIP1L, IGFBP5, IL7R, KCTD11, PAPPA, PSG4, RUNX1, SERPINE1, SNAI2
